Paper: PMC7443144
Source: Rummagene, which extracts columns of genes from supplementary tables. Genes are given as human symbols even where the study used another organism, and not in the table's order.

Column: 41419_2020_2820_MOESM1_ESM.docx-6-Target_gene
Caption: to analyse 500 HNSCC samples from TCGA datasets which include both lncRNAs expression (Fig. **S1**)  Supplementary Information
Genes (86): F7, ZNF233, MT1F, DDT, IPO4, WNT2B, MAP1B, TVP23C, DLX6, CTRC, SHOX, KRABD4, VCF2, MC2R, BTN2A1, CACNG8, MZT1, ZNF225, ZNF772, C8orf74, DDX52, SNX7, EDN3, ZNF300, MTCP1, DUSP6, XKR4, YIPF7, ZNF23, IRX5, GDF11, LYSMD3, RNFT1, KCNJ6, NHERF2, GPR179, TNFRSF13B, CUX1, CDHR1, MUC19, KRT28, CLEC12A, EMX2, ZNF514, CCDC18, IKZF1, SLCO5A1, ZNF256, HELLS, FCAMR, TMIGD1, ELAVL3, SMTNL2, ENDOU, CPLX2, PPP6R1, ZBTB37, TIMM10B, FGG, H2AC6, FBLN5, DAP, CD300E, PAGR1, ZNF286A, C1orf105, LSAMP, ZNF655, REP15, THRA, GRIN2B, GLS2, TNIP3, RAB29, ZNF487, CCL16, ECHDC1, MYD88, ZNF586, WSCD2, ZFP69B, LUZP4, CDH19, LACC1, TLCD2, UNC13A
